Source: Rummagene, which extracts columns of genes from supplementary tables. Genes are given as human symbols even where the study used another organism, and not in the table's order.

Genes (8): CD276, CD70, DLL3, EGFR, ERBB2, FOLH1, PROM1, PSCA
Column: v1.xml-Table_2-Target

Paper: PMC13696342
